Paper: PMC10863043
Gene lists read by software from the paper's tables and supplementary files (Rummagene). Names were converted to human gene symbols, whatever the organism studied; row order is not kept.

Column: Table_1.docx-2-Gene
Genes (23): HLA-DPA1, BANK1, SCUBE3, RASGRP3, TNIP1, GPR19, BLK, SLC15A4, UBE2L3, IKBKE, TNFRSF13B, PLD4, STAT4, POGLUT1, STAT1, GTF2IRD1, CLEC16A, WDFY4, NOTCH4, FCRL5, TPCN2, TNFAIP3, HLA-DQA2
